Paper: PMC7565205
Source: Rummagene, which extracts columns of genes from supplementary tables. Genes are given as human symbols even where the study used another organism, and not in the table's order.

Column: biomolecules-10-01353.nxml--MiRNA_Function
Caption: loss-of-function experiments. The findings are summarized in Appendix A Table A1, Table A2 and **Table A3**  MiRNAs that are known for their tumor suppressor and oncogenic potential (TS/O). Selected miRNAs are also involved in cardioprotection (CP). Targets are given for each miRNA, with no claim to completeness. Pubmed IDs (PMIDs) are given as references when no doi numbers are availableRASA1HER2AXIN2BTG2SIRT1TGFBR3KEAP1PNRC2PDE4DVEGFAPBX1HK2FUT4p53, BAK1PTENNRP1PUMARANBP9SLIT2E2F1KIF18AYAPABCC4MAP3K2SMAD2
Genes (179): ADAM10, ADAM17, AHNAK, AKT3, ANXA2, ARF4, ARHGAP24, ATG4A, ATG7, ATM, AURKA, AVEN, BACE1, BACH2, BCL2L1, BCL2L11, BDNF, BICC1, BIRC5, BIRC7, BNIP3, BTG2, CAMK2D, CAV1, CBLB, CCDC6, CCN2, CD274, CDKN1B, CENPM, CHD5, CNR1, COL10A1, COL4A2, COL5A1, CREB1, CTNNB1, CXCL10, CXCL12, DDR1, DEDD, DUSP7, DYRK1A, E2F7, EBF3, EGFR, EIF5A2, ESM1, ETS1, EZH2, FAS, FASN, FBXW7, FGF11, FGF2, FLOT1, FNDC3B, FOXA1, FOXF2, FOXK2, FOXP3, FZD7, GAB2, GALNT7, GRK6, GSK3B, GSPT1, HDGF, HES1, HIF1A, HIPK2, HK2, HMGA2, HOXA10, HOXA3, HOXA5, HOXA7, HOXA9, HS6ST2, ICOS, IGF1, IGFBP3, IGFBP5, IL17A, ITGA3, JAG1, JAK3, KLF17, KLF3, KLK10, LAMB3, LATS2, LHX6, LIMK1, LIN28B, MACC1, MAP3K13, MARCHF7, MLH1, MMP2, MMP23B, MYBL2, MYCN, NLRC5, PAK3, PAN3, PARP1, PDCD10, PDE3A, PDGFRA, PDK1, PEX5, PFN1, PHLPP2, PIK3IP1, PITX1, PLAGL2, PPARG, PPARGC1A, PPP2R2A, PRKCG, PRKCH, PSMD10, PTAFR, PTEN, PTGS2, RAB5B, RB1, RBM24, RGMB, RIPK1, ROR1, SARM1, SEMA4C, SIRT1, SIRT7, SMAD3, SMAD4, SMAD5, SMAD7, SMURF2, SOCS3, SOCS6, SOX4, SOX7, SP7, ST6GAL1, STAT3, STON2, TAB3, TET1, TGFBR1, TGFBR2, TGFBR3, TGIF1, THBS1, THBS2, TIAM1, TIMP3, TLR4, TNFAIP3, TNFRSF1A, TNS1, TP53BP2, TP53INP1, TRAF3, TRAF6, TRIB2, TSC1, TSC22D3, TWIST1, TXNRD1, USP33, VASH1, VEGFA, WNT3A, WNT5A, YAP1, ZEB1

Column: biomolecules-10-01353.nxml--Confirmed_Target_GeneGLOBE_ID
Genes (12): AKT3, ANGPT2, BAMBI, CDH1, FASLG, FHL1, MYL9, NOTCH1, RAP2C, SOX4, SPRY1, WNT5A

Column: biomolecules-10-01353.nxml--Confirmed_Targets_GeneGLOBE_ID
Genes (24): ABCC4, AXIN2, BBC3, BTG2, E2F1, ERBB2, FUT4, HK2, KEAP1, KIF18A, MAP3K2, NRP1, PBX1, PDE4D, PNRC2, PTEN, RANBP9, RASA1, SIRT1, SLIT2, SMAD2, TGFBR3, VEGFA, YAP1
